Source: Rummagene, which extracts columns of genes from supplementary tables. Genes are given as human symbols even where the study used another organism, and not in the table's order.

Genes (11): IFNG, IL17A, IL17F, IL22, IL6, PTPRC, TLR2, TLR4, TLR6, TLR7, TOLLIP
Column: main.nxml--Gene
Caption: As illustrated in **Table 4**  Effect of rumen-protected glucose (RPG) on expression of genes associated with TLR pathway and barrier function in the cecal mucosa of transition dairy cows1TLR2TLR4TLR6TLR7TOLLIPIFNGCD45IL6IL22IL17FIL17AOccludinClaudin1Claudin4TPJ1

Paper: PMC8556486
